Source: Rummagene, which extracts columns of genes from supplementary tables. Genes are given as human symbols even where the study used another organism, and not in the table's order.

Genes (356): TRIM37, CCT8, NSF, HABP4, LIN7B, TMEM121B, CELF6, NPTX1, STK32C, MEGF8, RCVRN, ATP9A, LTBP2, TTC9C, CARS1, CATSPERZ, COL27A1, ZNF843, INSC, MINAR1, ALG12, ABCB9, DENND5B, PBX3, SHROOM2, ZFP91, PLEKHA1, TUBA8, MPP2, CALCOCO1, NANS, PKNOX2, PPP1R9B, KCNMB4, PANK2, ZNF287, ABHD12B, ABTB3, TEDC2, SUGT1, HEXIM2, PHF20, LIG3, HRH3, MYO5A, SUPT16H, CCNE1, GNB1L, MN1, SCML2, ZNF430, MTMR4, DACT3, MEAK7, DTX1, ST8SIA3, SEC23A, RAB6A, ZNF630, GSPT1, SLC43A2, KCTD13, GDPD5, ALG11, USP7, CORO1C, ZNF45, TMEM132C, ACBD4, RBM11, KPTN, GABRQ, IFNAR1, ANKRD26, BCL11B, CRY2, B4GAT1, MINK1, ZNF714, ZSCAN22, SLC27A4, UBE2L5, SPRN, TOMM5, TMEM74, EFNB2, LANCL3, WASHC2C, URB1, CPNE7, RAB9B, ZSCAN1, OAT, ARIH1, GPI, STK24, GUCY1A2, ANKRD24, U2AF1, TRAPPC6B, ATP8A2, USP10, TXNDC11, ZGLP1, CAMKK1, GRIN2B, TUB, NEURL1, HROB, KITLG, ASPDH, CX3CL1, SLC16A7, POLR3A, PLEKHD1, XPOT, HPRT1, SYN1, SLC7A8, ZNF689, ACOT8, DNMT3B, ADAD2, ANO1, UNKL, RALGPS1, ATP1A3, NLRC3, COPS2, NRIP3, RPUSD2, ZDHHC22, ZNF682, MED9, UBE3B, ZNF33B, OSGIN2, TBC1D3L, SCRT2, PRSS55, POLE, TLCD3B, SBNO1, SLC29A2, SLC26A11, FXYD7, TNFRSF13C, R3HDM2, IL17RA, REM2, TEF, KRAS, GOLGA2, KLLN, DLK1, HYLS1, SACS, RBFA, PWWP3B, MYH10, RASD2, MBOAT7, TAFA2, PTMS, GEMIN4, CLIP3, POLR1G, MAPK3, CRIP2, SIM2, KRT81, HYOU1, FAM156A, CIC, PDE4A, AP3D1, HDIP1, SKIDA1, SBK1, RDH13, NUDCD1, IGLON5, SLC37A4, MAGED2, BTRC, PFKM, SYT7, EIF3C, TRAP1, TRIM69, TMLHE, MTDH, KLHL9, DCTN5, SOHLH2, ZNF774, CABIN1, UBASH3B, CELF5, ADNP, GBA2, TRIM9, ZNF830, GLRA2, OBI1, SEC61A2, DDX24, TPCN2, TMED6, SLC16A8, KLHL26, CSTF3, ADGRL1, NCBP1, SYNGR1, USP35, SIRT4, LARGE1, SYT1, CSNK2A2, ZNF626, DIRAS1, RIMS4, KAT7, FANCM, RILP, ALDH1B1, VSTM2B, UBQLN1, GAL, ZNF549, ATF5, RUSC2, CALY, TOM1L1, CD99L2, MAPK1, ABHD8, BTBD6, MPPED1, EIF5AL1, STRN3, BMAL1, CHUK, SMARCD1, CYRIB, TIAM1, ZNF821, RBP4, RHEBL1, CAMKK2, PWWP3A, PLEKHA5, BAG5, ESRRB, TIMM50, IRGQ, DDX28, CDC50B, SPTAN1, GALT, MCHR1, NUMBL, MMP24, RPS6KA3, RABL6, ARHGEF9, GALNT8, SYNGR3, CBX7, CAMTA2, CACNG5, CLP1, UNC45A, PNCK, PCNT, ELAVL3, METTL22, KCTD1, INPP5J, EGR2, PKNOX1, UBAP1, NLK, ZNF382, PHKB, RPRML, PRC1, MYZAP, MESP2, CTCF, CNIH2, RAB18, CEP170B, CCDC88C, RANGAP1, FKBP4, NR4A1, FRAT2, MORN4, PTGES3L, SREBF2, GPR137C, CDH2, TFAM, CTR9, RIC8A, CMTM4, TRPM2, PPM1H, KLHDC2, FAABTP, MEIOC, KCNG1, CYGB, CLVS1, DEDD2, SPINT2, RAB2B, PNMA1, ATP6V0C, MAP3K14, KLHL1, ZNRF1, SH2D3C, BRMS1L, ZNF425, MAP2K1, HES7, MAPKAP1, LMO1, INPP5F, SNAPC3, WDR7, PEX26, IER2, TP53AIP1, ZNF468, KCNV2, UBE2I, SPIDR, NSDHL, VAPA, SLC68A1, XYLT2, ST13, GNG7, APAF1, KNDC1, ZNF30, SYT15B, XKR7, NTRK3, PDK3, PPP1R12C, SLITRK5
Column: elife-70779-fig8-data2.xlsx-Raw_enrichment_results-Unnamed_232
Caption: of the adjusted p-value of each term. See also Figure 8—source data 1 and **Figure 8—source data 2**  Enrichment results of the genes in the consensus module (colored ‘turquoise’)

Genes (357): CDON, WAC, SH3GL2, RMI1, CCDC92, RAI1, KIAA0513, NDFIP2, HLCS, TBC1D24, SLC25A17, SPRY3, GALK2, EGLN2, ZC3H7A, RASD2, SPATA2L, PPM1E, USP25, TM9SF4, ZNF441, RUNDC1, NSDHL, UBE2G1, ZSWIM3, TMEM63C, TRIM66, NPAS4, B4GALT6, KRT8, SMG8, ZSWIM4, ITFG2, TMEM97, GIT2, PPP1R13B, FBXO33, PPP4R4, CNFN, TUBA8, ZNF526, GNAZ, UNC45A, NANS, ZNF714, UPK1A, KICS2, TMEM121B, CDKN2D, MYZAP, KRTAP5-7, RPA1, H4C16, RASL10A, CWF19L1, TRAPPC6B, MBTPS2, XK, NLE1, COMMD3, NARS2, SSTR1, TBC1D8B, TIAM1, TMEM132A, CRHR1, CATSPERG, GPR137C, DPY19L2, LENG9, FMNL1, GLE1, KCNG1, BAIAP2L2, CA7, PBX3, JMJD6, HSPH1, RNF6, ADAM11, SGSM1, FAM24B, AP1S2, ANKLE2, NEDD4L, WFDC1, CRTC1, CBX5, P3H3, G6PC3, DAGLA, SFTPA2, PHF24, PPP6R1, LIN7A, CORO2A, ATP9A, SLC1A6, ZCCHC18, ZNF610, PI4K2A, BOLA2, CIAPIN1, DOC2A, C20orf202, VAMP2, TRO, ZNF66, KIAA1549L, PKP3, ERCC6, DET1, UTP23, RCVRN, UBE3B, PPP1R12C, SLC7A6, ZNF223, RALGPS1, PCDH8, ZNF416, KRT86, CFAP119, RNF34, C19orf73, CIPC, ZNF181, CDC123, SPPL3, STT3A, ZFP3, ZWILCH, EXOSC6, LAPTM4B, ZNF529, CRIP2, NUDT4, KCNA1, EPN3, ANKS1B, MAPK8IP3, PPP1R3E, ATP6V1G1, RBFOX2, PWWP2B, ZNF584, PAFAH1B3, PLD6, STN1, C19orf12, EIF4ENIF1, KLK5, ZNF280B, EID2B, BMS1, FAAP24, DNAAF2, OPA3, TNFRSF13C, ZER1, EIF4G2, FKRP, PRDM4, HUNK, SHD, LIPC, SOCS7, GNS, RCCD1, CDH24, NALF1, HAPSTR1, MAPK8IP1, ZSCAN18, CHGA, GAREM1, CABLES2, STXBP1, THOP1, PITPNM2, DEDD2, GGH, IPO7, RANGAP1, AMER1, TOX4, HCCS, LETMD1, RRP1B, RADX, PABIR2, CMAS, HS6ST3, CALB1, CDKN2A, PSMD7, FGF8, C2CD2L, CLTCL1, JHY, PARD6A, CYP46A1, SULT4A1, MAPK3, ST8SIA3, MBOAT7, IGFBPL1, PHYHIPL, ASAP1, ST6GALNAC6, EPB41L1, CPAP, MGAT3, BTBD10, CHP2, TESK1, DNM1L, RAD51, SULT1A2, BBS4, ESRRA, SLC1A1, KRABD5, TMEM223, PGAM5, TACC2, ANO1, PTPRR, VCPKMT, CCDC177, DACH1, STIM1, DDA1, MASTL, UNKL, CSTF1, GAS7, CCNA1, CCDC86, P4HA3, TAFA2, TRUB2, CDKL5, VPS33B, BMP4, TEDC1, DGAT2, TRHDE, TMEM8B, ZNF398, DESI1, CABP1, C17orf107, EIF5AL1, MFSD12, NKX1-2, PANX2, PDPK1, ZNF430, ELMOD1, COX11, GART, PCCA, ENDOV, MCM4, TUBGCP2, PRDM10, MMS19, ZNF410, CYP2C8, ZC3H7B, RILP, RTL10, PNMA3, CSRNP2, CACNG4, NTHL1, ZG16B, DNAJC28, APC2, TRIM9, AHNAK2, ITGA3, NCR3LG1, PDXK, ZNF48, CCDC184, CYP2E1, HYOU1, CRK, TUBA1B, N4BP1, KPNB1, RIMBP2, MRPL10, U2AF1, PEX26, ZNF493, TM7SF3, NUDCD1, NETO2, ASB16, RAB2B, TSPYL2, RTN2, ACYP1, GINS3, NAPA, SYNGR1, DUOX2, BAIAP2, CNMD, MTHFD1, MAP1LC3A, LINGO3, AGAP4, HEXIM1, TMEM186, RAD51D, AP4S1, LYPD5, MRTFB, SHANK1, XYLT2, RTL1, IFIT1, BEX5, ZFP1, RIC3, INHBC, PORCN, MAN1B1, ACTR1A, GNAL, PHF20, ZNF569, SLC29A2, PDZD4, SMIM45, ADCY9, WFDC2, GLCE, MTMR9, TESMIN, RNF24, SUMO3, NRBF2, CACNA1G, CEMIP, LGI1, ZDHHC5, ARID3C, EXOSC3, SYNE4, DDX54, ADNP2, TMOD1
Column: elife-70779-fig8-data2.xlsx-Raw_enrichment_results-Unnamed_233
Caption: of the adjusted p-value of each term. See also Figure 8—source data 1 and **Figure 8—source data 2**  Enrichment results of the genes in the consensus module (colored ‘turquoise’)

Genes (359): PCBP3, CORO7, NIPA2, SLK, DPP3, PFAS, RAB18, KATNB1, TSC22D3, MAGEL2, SLC35A2, MMP17, LYLDT1, SLC8A3, SNTG1, TBC1D25, ZNF208, TMSB15A, MAGEH1, SYCE1, HINFP, AKAP8, RRAGA, PNMA6F, CAMK1D, ZFTA, SAMM50, HSPA8, RAB22A, VWCE, RAD21, REPS2, LRRC37A, CHMP1B, ZNF563, SLC35G1, PDXK, L1CAM, PDHA1, GALNT18, ZNF382, ZNF570, DDX28, DGKE, SLC35F2, CACNA1G, PVALB, MAPK8IP3, TOX4, CDKN3, RALGAPA1, GART, YIPF2, VAT1, LRP3, CALY, LRRC56, ACTR6, ZNF493, NALCN, MAP2K4, CLIP3, LMO1, PPM1H, ANXA11, MEAK7, ZC3H7B, PDPK1, KRT18, DACH1, SLC4A8, SLC25A25, ZNRF1, ATXN7L3, VMA12, EFTUD2, ZNF526, NRIP2, FBXO33, DENND6B, BOLA2, WNT11, TEF, EIF4G2, MSL3, TRHDE, IRS2, RET, EML1, GNB3, ZNF554, YARS2, HYLS1, ESRRB, UQCC1, BHLHE22, TBC1D13, TM9SF3, PNCK, SMG8, JAG2, HAS1, TMEM184B, FSCN2, PARN, NRIP3, PDE1B, SYT5, ADRA1D, NLE1, RILP, LIN52, PRMT7, UNC13A, TMEM63C, DLGAP4, SLC27A4, GOT2, NIN, INHBE, SACS, GNAZ, ZNF223, RORA, PLK5, DTWD1, SPNS2, RSL1D1, ERICH5, PRR19, TUBA8, FOXRED2, TUNAR, PRPH, CDIPT, FBXL19, NGB, ZNF28, AVPI1, ZP1, PPFIA2, PCDH8, YPEL2, TMUB2, GID8, RITA1, KLHDC2, ATP8A2, ACRV1, PRKCB, VSTM2B, SHANK2, OLFM4, DYNLT3, MIEF1, ZNF689, RRM1, NPAS4, KICS2, MGAT3, SLX9, HPS4, HEXIM2, KLHL1, SLC22A17, PDK2, CD27, PALM3, NPAS1, AP2B1, ZFP91, SEC23A, GIT2, DGKZ, MOSPD1, EFR3A, SLC5A3, NCAM2, IL34, RRP1B, PRMT5, RPUSD4, SYBU, PKD1, MRLN, INCENP, ABRAXAS2, PGM2L1, OXGR1, ATP1A3, AAGAB, SV2B, HIF1AN, NPM3, RNF152, RRAD, VPS11, GNPNAT1, NLRP2, GGN, ZNF335, OPA3, NEDD4L, NPTX1, ALDH1A2, NUP88, FHIP1B, ZNF25, SYNJ1, AGTPBP1, CSRNP2, NEIL2, RADX, CNTNAP3, ANKLE2, MEI1, COPB1, GAS7, XPOT, SYN3, B3GLCT, GNB1L, ANKRD2, ZIK1, SH2D3C, WASF3, RALGPS1, GRIN2A, PNMA6A, CLTCL1, ITFG1, PIP4K2B, SPRED3, PMM2, SLITRK1, TMEM143, PANK1, HUNK, TEDC1, MFSD11, KLK7, FBXO3, ATXN7L3B, ARSG, NOL4, ZNF430, PROSER3, KRTAP5-9, WNK3, AFG2B, KIF23, C12orf43, PIP5K1C, FMNL1, ADAT1, PSMC4, PLPP6, IGHMBP2, CARM1, MEX3B, MESP1, ELAVL2, SPTAN1, SCAF1, C10orf88, MEIOB, ATOH7, SFXN2, AKAP5, ZNF777, GATD3, TENM4, LILRB5, RTN4RL1, RCCD1, GSE1, COX11, MED31, CCNE1, CSTF1, CORO2A, DYRK1A, LRFN5, KRT81, ZNF132, SP6, NECAB1, QPCTL, SLC7A8, MOAP1, TNFRSF11A, DNAJB5, BCR, CBLN1, SLC25A15, CA9, GSK3A, ZC4H2, INPP5A, KCNJ11, KIAA0753, GRIN1, EPB41L1, NCBP1, OGDHL, BRSK1, SEPTIN3, C2CD4C, ARVCF, PRC1, GPRIN2, TXNDC16, VPS35, RHOF, TOM1L2, STXBP1, WSCD2, TMEM268, UNC119B, MZT1, ZNF235, AP1B1, ZFP64, TBC1D30, MED21, RAI1, PTF1A, FSD1, APLP2, INO80C, ASPG, HCN4, GALT, GNG7, KIF3B, CCIN, ZNF329, GABBR2, TCF20, DCAF10, CTSA, ST8SIA1, ATP2A2, NRXN2, MRPL42, SIRPB1, ACOT9, PLEKHA1, CA10, FANCA, SBNO1, ZG16B, SLC25A42, GCHFR, H2AJ, HSP90AA1, TLCD3B, ZNF57, FLYWCH1
Column: elife-70779-fig8-data2.xlsx-Raw_enrichment_results-Unnamed_234
Caption: of the adjusted p-value of each term. See also Figure 8—source data 1 and **Figure 8—source data 2**  Enrichment results of the genes in the consensus module (colored ‘turquoise’)

Genes (366): GVQW3, SPINDOC, RORA, MAP2K4, CLEC16A, POU6F1, QPCTL, GABBR2, SYNGR3, KL, ZNF829, GBA2, RNF121, CAPRIN1, CHRNA4, TANGO2, RUNX1T1, IGFBP6, DDX25, ARHGEF7, ZNF746, LRRC10B, ASTN2, CLTCL1, PHF24, VPS18, PCBP3, GATD3, VWA8, SLC22A17, PRC1, APPBP2, SLIT1, CEP170B, KIF20B, PLBD2, TLN2, CIC, C20orf203, INO80C, MYH10, MAP1S, ZNF33A, TMX3, RTL9, CYP2C8, LMNTD2, OPRK1, WDHD1, CCDC86, SPIRE2, DESI1, MZT1, PPP1R9B, CYP7B1, FAM86B1, CDKN3, HLCS, LARGE1, CORO1C, WDR13, GPR137C, SPAG4, MIS18A, GID4, CAMKK2, GRAMD1B, PNPO, RUNDC3A, ZNF208, GNPTAB, LRRC37A2, ZNF628, GNE, CALB2, ADGRA1, TK1, ZNF233, GGNBP2, ZG16B, ADAM21, RASGRP2, SYT5, HUNK, RPAIN, PTGES2, ADAT1, SLC5A3, FHIP1B, SLC6A15, GRIK5, PNMA6F, TJP3, MORN4, RTBDN, DMWD, LRRC49, DIRAS1, SHISA9, C15orf61, KCNJ4, RPA1, FGF14, MOCOS, ZNF91, DOLK, SLC9A7, RRP7A, ATG13, ANKRD42, SRPRA, KIFBP, ELAC2, LENG9, TLE5, NFE2L1, CES3, GABPB1, PHKB, PDXK, GARNL3, KCNC2, KRTAP5-9, ZDHHC24, SULT1A4, CASKIN1, NDRG3, KCNIP2, SREBF2, MAPK8IP2, ADAMTS8, ANAPC7, RIC8A, RHNO1, PNCK, NGB, SPATS2, DUT, NEFH, ATP8A2, DAPK1, ZER1, TP53RK, ACVR1B, ALOX15, IL11, PVR, AARD, WBP11, PRMT1, GNB1L, DNAJA3, NANS, MPPE1, SHC2, SYT15, MN1, SMPD3, NRXN3, KIRREL2, ZNF529, MPP7, XPOT, ZNF530, ADAM12, ZNF493, IRF2BPL, FANCM, OTUD5, CDIP1, AS3MT, NR4A3, TCF20, CDH24, FTCD, INSC, MPHOSPH8, GSTO2, MIEF1, LOC122526780, ARHGDIA, PJA1, RNF6, SPPL3, TMEM191B, GRIN2A, MAPK3, REM2, NUDT14, NMT1, KLF5, BEX1, GDI1, CDH7, LRFN3, SIM2, TOM1L1, TSHZ3, TXNDC16, SARM1, USP5, DPAGT1, ZFYVE27, CDYL2, DPP3, VAPB, VCP, UBXN6, SCARB1, DDX55, ORC6, HAS1, FAAH2, C2CD5, NDN, ZKSCAN2, KLHL1, CD274, TSHZ2, FBXO33, GLE1, FAM24B, NOMO1, ESRP2, LIPC, KANSL2, RELCH, DPY19L2, EFL1, ATXN7L3, BORCS8, CNKSR2, XRCC1, RAI2, BCL7A, PKP2, LASP1, CAPN12, CDHR1, GPI, SPRED3, TNFRSF13C, PCDH20, PRDM15, RAP2A, USP9Y, BAIAP2, CSNK1G2, ULK1, SLC12A5, PRPF19, FAM174B, BMAL2, MLLT3, NTN4, TEF, EIF2S3, SH2D3C, EVL, TIMM29, NBR1, TOX3, PKMYT1, SIRPA, NOG, VCPKMT, ZBTB45, PRNP, MMP15, AKAP1, CD276, THNSL1, ABCG4, SMARCA4, MARS1, IGFBPL1, USP10, C17orf100, C16orf95, CFAP119, PXDNL, CMTM1, CCDC6, CCDC3, C19orf12, PARG, KREMEN2, SPRN, VAMP1, STX1B, RAB22A, BBC3, GALNT18, NRIP3, NIPA2, POLD3, MAP3K10, AIRE, ZNF610, ST6GALNAC6, SHISAL1, CHST15, CCKBR, DNASE1L1, ARVCF, ATP2A2, CA10, PPP1R1A, SPTB, NSMF, KCTD13, SEPTIN5, DDX10, LBHD1, TUBGCP5, SLITRK5, FRMPD4, GNS, DHX40, MRTFA, POP1, DKK3, EIF3L, TLE6, TUSC1, NPTN, PRKACA, ACSL4, SSTR2, IPO7, PRPS1, PAFAH1B1, CSMD3, AP1G2, MAGED2, CABIN1, MEIOB, DLGAP4, PAFAH1B3, BRMS1L, GPR12, ST3GAL1, ZNF839, EPS15L1, GDPGP1, DPH1, ZNF468, GCAT, ZSCAN22, CRHR1, SYNDIG1L, GRIP1, KRT18, HYLS1, PELI3, LMTK3, TPCN2, C14orf132, RASGEF1A, SLC9A6, DACH1, ATP6AP2, SEMA4G, MAP3K14, KCNC1, UNC79
Column: elife-70779-fig8-data2.xlsx-Raw_enrichment_results-Unnamed_235
Caption: of the adjusted p-value of each term. See also Figure 8—source data 1 and **Figure 8—source data 2**  Enrichment results of the genes in the consensus module (colored ‘turquoise’)

Genes (359): LURAP1L, CLPTM1, FOXRED1, FRAT1, ACSL4, KLF5, MRTFB, TRAF3, PRSS36, CHRDL2, SHANK3, TOM1, NDN, CACNB3, AHNAK2, RAP1GAP2, ZNF48, CIPC, SPC24, KIAA0513, GNB1L, KLHL1, ZNF134, COG1, ZNF239, SFRP5, ZNF668, COX10, PVALEF, HAPLN4, ZMYND19, UCHL3, LSM14B, CDKL1, OTUB2, KREMEN2, TANGO6, CDYL2, MAZ, TTLL1, SCML2, GPX2, MCHR1, DRG2, GNA11, TLE5, MBOAT7, CDK20, SYT7, SORCS1, PTPA, KCNN1, TMED8, MEI1, SERGEF, LDOC1, TTC9B, ZCCHC3, SIPA1L3, AKAP11, BTBD6, RPRML, TBC1D30, BTBD2, NECAB2, SLC39A6, DOLK, ESYT1, PITPNM3, CASK, TOM1L1, ST6GALNAC6, TMEM132A, CLDN6, C11orf58, CDK16, DYRK1A, PIP5KL1, NTHL1, TEX29, ZFAT, UBE2Z, ZNF649, SYTL2, TANGO2, RYR1, LRIT2, UBL4A, ANKRD54, FARSA, PLA2G15, COPS2, HS6ST3, ENO2, SGSM1, CYP2E1, PI4K2A, N4BP1, CCDC106, NBEA, CD276, OPRK1, ZNF845, MDGA2, LRRC28, CDK8, DESI1, B3GNT4, SLIT1, DPF1, SNN, ZNF628, PPP1R3E, SGSM2, GLTPD2, SPATC1L, TEX30, PGS1, TAMALIN, KLHL42, MZT1, TNFRSF13C, CNTNAP3, SLC8A2, CHAC1, VPS33B, PSPC1, C11orf87, CA12, DNAJB5, PPTC7, RNF26, CBX6, NPTXR, SLC9A5, AP1G2, KCNQ2, PPP2R5B, CIBAR1, CNNM2, CORO2A, HLF, ZNF229, POLR1E, PDHX, PPFIA3, DMXL2, CRHR1, SLC7A8, TLCD3B, ZNF91, CPNE6, XPOT, KNDC1, BSCL2, CDON, OPTN, AFG3L2, GNPNAT1, EIF3L, USP47, CORO2B, PDZD7, ZNF584, THOC5, PHLDB3, ATP2B3, ATP6V1H, ZNF33B, HS3ST4, TRPC5, TFE3, SEC23A, PJA1, DEGS2, ZNF570, PMEPA1, LTBP2, HTR7, NEURL4, ARVCF, RINL, SIRT3, GPR158, KIF21A, INSYN2A, NDRG3, RNF121, ZNF675, PSTK, KCNH3, EXT1, SCO1, MYG1, PKNOX1, PCSK1N, HDIP1, MARK2, RTN4R, IPO7, BMAL1, CAPN5, PLAA, KITLG, MADCAM1, FAM216A, ARL4D, RCCD1, PDYN, DHRS11, WASHC2A, FAM171A2, PTPN20, CTR9, SLC4A8, CTSF, CPEB1, GPR137C, GSKIP, PDXDC1, EPN1, NR4A3, NOG, CA10, HLCS, KLHL9, PDZD4, SVOP, SPATA2, KDM2B, LMO7, NIPAL2, KRABD3, GNAO1, MAGEL2, ZP1, MATK, IGFL4, TMEM8B, PIP4K2C, TACR2, ZMYM3, INVS, CDIP1, SPRYD3, TNFRSF11A, PRPS2, MIS18A, CENPV, MED31, WAC, C12orf43, NLRP2, FBXO31, DNM1, CCNE1, RTN4RL1, CKAP5, CLTC, TOMM40, SPRING1, IPO5, MYRFL, LRFN3, OSBPL8, UNC119, PUS1, FBXL19, PKMYT1, ANKRD27, TSPAN9, TCF25, THOP1, MRTFA, GATD3, PSMD7, ATF5, DGKE, GSK3A, USP12, BRI3BP, FAM86B2, ACBD4, URB1, GDPD1, DDX25, NKX1-2, ANO1, SCN3B, NT5DC3, AP1B1, GABRB3, CCKBR, SPPL2C, MGRN1, DSN1, ARL17A, PDK3, ARMH3, TRIM32, WIF1, CA7, DOK6, SLC23A2, SEMA6B, KLHL13, CDH22, TPM1, RERG, ZNF382, FHOD3, CDK17, MCMDC2, DGCR2, C2CD2L, CAPS2, RAC3, MED6, THAP10, PDCD2L, CFAP410, FBXO34, ZNF365, IFFO1, BCAS3, APBB1, UNC13B, MLST8, ZNG1F, LASP1NB, VAPB, EPB41L1, ATF7IP2, ADGRL1, CHAF1B, NECAB3, PRR19, WASF3, RUNDC3A, RTL6, RASSF7, PCNT, BCAT1, SPTAN1, INSYN1, SPATA7, DPP3, ARHGEF17, GDI1, UBQLN2, OPCML, DMWD, PGP, TCF20, SIN3B, GINS3, STXBP1, LYSMD4, UTP23
Column: elife-70779-fig8-data2.xlsx-Raw_enrichment_results-Unnamed_236
Caption: of the adjusted p-value of each term. See also Figure 8—source data 1 and **Figure 8—source data 2**  Enrichment results of the genes in the consensus module (colored ‘turquoise’)

Genes (362): XRRA1, HPX, CCDC144A, CELF4, HS3ST3B1, DUSP14, AGAP4, SKA3, PGP, RND1, MINK1, STAC2, NAPA, SREBF2, AFF2, CBX7, TANGO2, CAMKK2, CTR9, SULF2, GABRA5, ADPRM, BRAP, FBXO27, RBP5, SAMD12, ZNF675, CCDC7, BCAS4, JPH4, MYPOP, ZNF681, ZNF48, AP3B2, PEX26, YPEL2, NUDT21, RNF41, KIAA0753, AKAP1, CALY, FBXO10, CCDC91, ELAVL3, GNE, EEF1A2, FRAT2, DAGLA, ATL1, RAB3D, SLC9A7, NDN, MCAT, ALKBH6, AMN, LYSMD4, CDKL5, SV2B, SS18L1, PRPF19, IRF2BPL, SIK2, PRSS8, RUSC2, ELK1, CSTPP1, ZCCHC18, ZNF554, SGSM2, TTC8, LIN7A, SEPTIN3, NIPSNAP1, TMEFF1, ATP6V1H, PARN, HSPA14, GPR12, HLF, SHANK2, EBF3, BTBD10, YEATS4, SLC1A6, PTPRR, CHST15, LRRC36, PRPF40B, TAB3, P2RX5, WDR44, NF2, SPTBN2, PARP11, PIM2, ZDHHC24, C17orf100, GALNT9, CDK16, PPP1R3E, OXGR1, FAAP24, MAB21L1, WDR45, MAP1LC3A, PAK1, DDX24, USP2, TRAPPC6B, TEDC1, NRSN2, NCR3LG1, HPS4, SYNE4, TMEM132C, SLC37A1, EFNB2, DEAF1, APBB1, ZNF567, TRIM72, RMI2, GNPNAT1, CDKL1, SLC7A6, CDCA5, KAT7, NALF2, SH2D3C, INSYN1, VPS26B, PTPA, IGFBP6, XKR9, PTPRO, PNMA8A, ZNG1F, ME3, LINGO3, DENR, HPS6, BCL11B, FMNL1, TMEM145, KLF5, ATCAY, HAS3, PIGS, TM2D3, CENPN, DYRK1A, KCNC3, SAMD15, IER2, SPINT2, CFAP410, ARMH4, TXNDC11, GOLGA2, RASL11A, STK35, SIM2, EIF3L, CDH8, G6PD, RCOR2, FRAT1, DKK3, MNT, KHDRBS3, KCNS2, TIPE1, FJX1, GAD2, RHOF, JPH3, SPIN1, RAB37, ZNF180, SCARB1, CDON, ENOX1, PRRT2, NONO, SYT15B, ARL17A, SYNJ1, NETO2, INA, ZSCAN5B, SLC25A25, XPNPEP1, GSG1L, INVS, ZNF132, SEPTIN5, RASD2, BLCAP, PNCK, NXPH3, CLPTM1, APAF1, ABCA3, GALK2, HCN2, NETO1, KRAS, NPTXR, CELF5, FAM241B, ZXDB, HINFP, GP6, STX1B, PKMYT1, LDHC, NUDT4, TSHZ3, CDS2, XRCC1, KIF11, MAST3, CUX2, SLC9A5, GNS, PSMD13, SRC, METTL2A, CDH7, DACH1, ACR, CHP1, MMD, SENP8, PLD3, ZFYVE27, ASB7, STK24, GCH1, VSTM2L, CBLN1, OBI1, ZNF467, GABBR2, MOCOS, VCP, CRIP2, PCNT, SLC22A17, DNAJA1, CCSER2, PIP5KL1, PIANP, TRMT9B, WARS1, RPUSD4, ASAH2B, CACNA1B, CD226, PRKCG, NUP50, SLC38A8, HSP90B1, METTL22, BMS1, SLC2A13, GIT2, CCDC87, ZDHHC21, TNK1, SNCG, RNFT2, LEO1, BRINP1, TTLL12, WNT3, CFAP119, PAK3, FAM168A, WASF3, EIF4G2, TMEM63C, PAFAH1B3, BABAM1, FAM171A2, KLHL13, CD6, PKD1, DCUN1D2, EPN1, PDE2A, SYCE1, MGRN1, LMO7, RANGAP1, ABCC1, MEIOC, URB1, NR4A1, GOLGA7B, PRC1, TM6SF2, DCAF11, ARVCF, SCARF2, XKR4, ASB6, TIRAP, RAB15, TIMP2, MC1R, LENG9, SEH1L, STOML1, TAMALIN, GSE1, DPF1, NRGN, ZER1, HERC1, OSBPL8, SFXN3, PTRH2, SYNGR1, ZNF615, PDP1, EGR2, COX11, UBL4A, GRK3, BICDL2, SUMO3, ABRAXAS2, TCF20, HNRNPL, GLG1, MCHR1, PDXK, MRM1, CA12, SNRPN, ALKBH5, RBBP7, SLC35F4, ZNF213, FSCN2, CBX5, TTC9, DUS1L, PACSIN2, ZNF551, RAD21, CDKN2A, LSM14B, ZNF74, GNG3, MYRFL, DUSP3, KPNB1, DNAAF2, GEMIN7, SLC17A7
Column: elife-70779-fig8-data2.xlsx-Raw_enrichment_results-Unnamed_237
Caption: of the adjusted p-value of each term. See also Figure 8—source data 1 and **Figure 8—source data 2**  Enrichment results of the genes in the consensus module (colored ‘turquoise’)

Genes (362): ZNF668, PKNOX2, CDH3, MYCBP2, NDUFAF6, ERICH6B, ZSCAN5A, GID8, WNT3, CA4, ZNF286A, ALDOC, ANKRD52, BMAL1, TUBB3, USP12, KRT86, MRPL10, AP1G2, CCDC87, KCNJ11, MPPED1, RRP12, TNFRSF13C, PKP3, MAGIX, MMP21, NALF1, SMNDC1, AHSA1, CKS2, G6PD, CNNM1, ATP2A3, CYP46A1, ZNF74, NOMO3, SPRED3, ALKBH6, UNC13B, REPS2, PNMA8C, TPBGL, SLC66A2, NMT2, NOMO1, XK, TESK1, PPP4R4, WDR25, MIEF2, IFNAR1, OTUD5, ABCG4, HLCS, NF2, OGFOD1, SLC25A17, ZNF382, ZNF829, TANGO2, MZT1, MADD, TRPM2, CSNK1G1, CMTM1, CLDN6, AQP3, SPINT2, ST8SIA2, LONP2, ZNF541, BMP2, PIGQ, TINCR, SV2B, FBXO33, TCERG1L, LRFN1, ACTR5, NTN4, RPUSD4, MN1, ANKRD26, CCNF, RPGRIP1L, DTWD1, HRK, EPS8L2, TMX3, AQP11, UCHL3, CERK, DIRAS1, CAPRIN2, NKRF, SOHLH2, GLT1D1, TEF, GABRB3, HERC1, GPRIN2, PRSS36, TOP6BL, BAIAP2L2, KIRREL3, CANT1, VWCE, NR4A3, NR4A1, DLC1, SRPRA, RADX, KLHL22, EDC4, THY1, TEDC1, PCBP3, NRBF2, CATSPERG, API5, ZNF681, RAP1GAP2, PDCD11, SLC25A25, STOML1, SCARF2, JPH4, GARIN5A, NMRK2, SLC41A2, CUL2, TTI1, RLIM, NOG, PPP2R1A, SYN1, LOC122526780, CARMIL3, GABRG3, KLHDC4, FGF9, ZNF671, TMEM121B, RAB40C, FTSJ1, ZNF582, MEGF8, TCF20, ZW10, NAALAD2, ZNG1E, ACE, TRPC5, CBX7, MEIOC, PVR, RET, CDIPT, RNF215, KLLN, ANKRD27, FBXW2, NOB1, TUBA8, MPP3, VCPKMT, NEUROD2, POLR2A, CD6, EYA1, MAPK6, PLD6, TOMM5, EIF4G2, ITGA3, FAM135B, FOXRED2, KPNB1, RAB26, TOR1A, PABPC1L2B, RIT2, TMEM229B, CACNG8, CSNK1D, INSC, STMN3, SS18L1, MNT, GSS, DTX1, ATL1, KCNB1, KCNMB4, SLX9, ASGR1, SEZ6L, ACACA, ABCB9, OAT, ADNP, NAV3, TM9SF2, RAP2A, FLT3, IRGQ, MAPK8, SPTBN2, CTU2, ASB6, SNURF, AARD, PALM3, MAP2K4, RTTN, EXOC6, ZNF653, KAT7, JPH3, TVP23B, PPFIA2, ZNF726, ABHD8, COL13A1, ZNF843, IPO4, DKK1, FBXL19, CELF4, SFRP5, MGAT3, ESCO1, TBC1D13, XKR4, GALNT18, TRIB3, SOCS7, BMP4, BLTP3B, YWHAZ, NECAB2, ABAT, CNTN1, PDZD4, ISLR2, GATD3, EIF5, AMER1, CDK16, WDR88, NNAT, FEN1, TBC1D30, CCND2, GLB1L2, SULT4A1, ARHGDIG, EPX, PLCXD1, FKBP11, FOXJ2, PBX4, PPP6R1, TRHDE, PTMS, RRP7A, SH3KBP1, SYNJ1, LMO7, OTUB1, TRUB2, PCP4, GLYR1, PLPPR1, MAP3K14, RTF1, DAAM1, FBXO34, POLE, BLOC1S3, RNF34, TTC39B, CAMTA2, VPS33A, FZR1, ARHGDIA, CIPC, ZNF263, PARP6, TMEM223, PNMA8B, ZNF324B, ARFIP2, ZC3H7A, TMC2, FGF22, KIF23, TTLL1, TUSC1, RNPS1, GAS6, TUBB8, ARVCF, FAIM2, ZNF57, PRR19, ADAM11, SBK1, AACS, MBTPS1, SPRN, ARMH4, PPME1, NIN, LTBP4, ZNF689, VPS51, PDE1B, WIZ, SDR16C5, MARCHF9, PPP1R37, EXOSC1, TDP1, ZNF174, SLITRK1, ATP2A2, CALCOCO1, DHX40, CCDC188, ARHGEF17, IKBKG, ZFP1, ATP6V0E2, FADS6, POLR1E, RIC8A, RGS6, NIPA2, IDS, MAL2, PGRMC1, ST6GALNAC6, SCAF1, PPP1R12C, KAZALD1, PPRC1, PTGES2, PTPN5, SNCG, BTBD1, BRAP, ATP6V0D1, MED21, WDR4, PIK3R2, MIEF1, TRIM3, PLEKHA5, PLPPR2, KRTAP5-9
Column: elife-70779-fig8-data2.xlsx-Raw_enrichment_results-Unnamed_238
Caption: of the adjusted p-value of each term. See also Figure 8—source data 1 and **Figure 8—source data 2**  Enrichment results of the genes in the consensus module (colored ‘turquoise’)

Genes (364): EPOP, ZMYND11, TMEM63C, SUCLA2, TBC1D8B, PLAA, DCAF4, GABRA5, ATXN7L3B, ERCC6, MLST8, CLIP3, ACBD4, CRHR1, SDR16C5, DYRK1A, CA7, PDE1B, B4GALT5, RAI2, LRFN5, MYCBP2, USP7, MMS19, AP1M1, RNF43, ST8SIA2, FOXRED1, ABCA3, SLC5A2, RYR1, PCBP3, CALHM1, BTBD10, USP11, DDX55, EXOSC1, STX1B, RMC1, ZNHIT2, ABRAXAS2, TMX4, VAC14, DYRK1B, SLITRK5, KCTD14, LMAN1L, FLCN, PKNOX1, TRMT61A, TFE3, SLC27A4, OBI1, ARG2, TOR1A, N4BP1, KLHL13, MMP24, CHRM1, PPP1R16B, MTUS2, NEURL4, SLC32A1, TANGO2, CALM1, BEGAIN, BLOC1S3, PSMD3, KLHL35, GMPR2, RAB6A, MBTPS1, LONP1, ACTR3C, NIPA2, CACNG2, SLC35F4, SULT1A1, TIGD7, DIRAS2, NKPD1, SUMO3, PPP1R1A, RACGAP1, LRRC56, GRIK4, FTSJ1, PABPC1L2A, NUP93, WDR24, NOPCHAP1, LRP3, PALM, CELF1, MAGEE1, EXOC3L2, CBX8, SIRT3, ALDOB, BMAL2, SPNS2, TMEM184B, SHBG, FLRT1, COL6A1, DGKE, RAB14, ZWINT, THOP1, TIRAP, DRG1, ZNF667, CNFN, RBFA, B3GAT1, SYT15, PIP5KL1, TMEM132D, DEF8, MOCS3, ZNF843, SAMD14, FTO, RUSC2, CCNA1, DNASE1L1, TRHDE, GABRB3, SEPTIN3, AMN1, RASGEF1A, TIGAR, TP53TG3D, TBC1D25, NR2E3, RSL1D1, NCR3LG1, PPHLN1, DENR, USP47, PTDSS1, SLC6A15, CD226, C11orf71, FGF14, HECTD4, ZNF263, PNPLA5, UROS, SLC37A1, CDKN3, DNM1, PTGES2, TMEM132C, KCTD2, JPH4, INCENP, RRP7A, APBA2, CALM3, SEPTIN6, TUNAR, BRCC3, GALNT18, SNAPC3, BTRC, APPBP2, IKBKG, GSPT1, VAT1L, SP6, ZNF610, STT3A, MBOAT7, ASPHD2, KCNH6, ZNF470, DEGS2, CABP7, MASTL, ARIH1, STX17, MSC, ST13, AP1B1, CHAMP1, KRT86, IPO5, ZDHHC13, CARMIL3, CTCF, ZNF587B, TTLL12, C19orf12, PEX26, ARFIP2, ADAM11, ZNF540, TRIM9, PENK, SCARF2, RNF121, RPRML, GABPB1, DKC1, FBXO10, TBC1D22A, MAFG, GOLGA7B, FLT3, TBCD, MIEF1, LRRTM3, TSPOAP1, PNMA8B, CDT1, NETO1, TIMM50, CPNE6, FAM171A1, FBXW8, SULT4A1, ARF3, DNAJC5, SNAP29, GTPBP3, DYNLT3, C8orf48, RNF26, BCL2L10, ZNF706, PRMT1, ZNF682, PTPRA, JKAMP, ARHGAP44, HAPSTR1, DUSP5, PDK2, CLTCL1, CFAP119, ZNF658, GPATCH1, CMAS, WIF1, ACTR6, ZNF569, NOLC1, CYP27B1, TVP23B, CTU2, ADSL, KLLN, ATL1, AMDHD1, ITPKA, PRDM10, TM6SF1, GGN, ZNF77, SHANK1, CYP26A1, TADA2A, ZNF653, CHORDC1, ANKLE2, ANAPC7, NECAP1, PLD6, ZSWIM9, MTFMT, PIF1, DAAM1, GPR162, KRT81, DDX28, TNFRSF13C, ISLR2, ZNG1E, P4HA3, VSTM2L, DLG4, FAM174B, NRXN3, CS, ZNF582, LRRC10B, ZBTB7A, LYPD5, CATSPERG, IRS2, TANGO6, GID8, PTCHD1, SEZ6L2, ZNF74, VWCE, DNAJC28, RIT2, CCN3, IFT38, FLOT2, ABCC8, ALKBH1, ZNF324, GATD1, PDE4C, CCNY, UBE2S, ZNF726, RAB40C, ZNF441, KCNK9, ASMTL, G6PC3, NUMBL, EXT1, PDXDC1, PI4KA, SACK1G, DOLK, CA9, FRMPD1, NIN, CD82, SYT1, CPAP, P2RX5, CYP2E1, DDX54, PPP2R2D, RAP1GAP2, PIP5K1C, PRSS3, GOT1, KLHDC4, BAAT, RHOF, CD99L2, PGAP6, SYT4, SPTBN2, TBKBP1, HSDL1, STAMBPL1, AIRE, SYT5, CASKIN1, KLF5, USP20, PRSS8, HRH3, SYT12, FAABTP, TIMM10B, ADGRL1, RASL11A, GSPT2, CSNK2A1, ZC4H2, TEDC2, AIFM2, ZFP3, MAGEL2
Column: elife-70779-fig8-data2.xlsx-Raw_enrichment_results-Unnamed_239
Caption: of the adjusted p-value of each term. See also Figure 8—source data 1 and **Figure 8—source data 2**  Enrichment results of the genes in the consensus module (colored ‘turquoise’)

Genes (364): TVP23A, UCHL3, MYADML2, HS6ST3, TRHDE, SLC25A17, PLCB1, DIP2C, IFIT1, GDI1, ADNP2, EPS15L1, SPTLC1, TUBA8, PDXP, RNF6, INTS5, NELL1, MYBBP1A, SPPL2C, CDADC1, DUSP14, ACBD4, BAG5, UPF3B, ZNF215, PGM2L1, ZNF668, PCSK1N, SNAP29, NT5DC3, NCALD, PPP1R9B, BRSK1, TXNDC16, ACTN1, ZNF28, DKK3, PANX1, CCNE1, C14orf132, ABHD12B, AKAP1, DPYSL4, DCAF10, EXOSC3, SHISA9, SMIM45, RAB11FIP3, ATRX, ZFYVE1, SAMD14, RHBDL1, LRP3, PRICKLE1, CCDC92, TSPYL5, USP20, RUSF1, BCL7A, MDGA2, ZNF592, ZNF626, DKC1, RGS9, RITA1, GSPT1, BICD1, SACK1G, CDT1, TBC1D24, EXOC3L2, PTPA, TESK1, HSP90AA1, MEAK7, MPPED1, THUMPD1, SLC7A1, DHPS, OSBPL8, LENG9, CDK17, CEND1, ZNF570, ADAD2, MMS19, DNAJA1, CARMIL2, RAB39B, DMXL2, YBX2, CAPN1, CRTAC1, SLC25A25, DPF1, CCDC88C, TSPAN18, TBC1D31, FAM156A, TOP1, RHOXF1, P3H3, UNC13A, CSNK2A3, RNPS1, TIMM10B, CFAP410, PIP4K2B, GLE1, TLE6, B9D1, PI4KA, DDX3Y, DTX1, ATP6AP2, GNG2, SMIM17, SEL1L, KCNC1, CABLES2, SLC5A2, PANK1, TRAPPC9, RTBDN, FAM90A1, PITPNM3, JKAMP, LMNTD2, CCNP, RPAP1, TMEM143, ZFP28, NEURL1, KRT81, KLHL42, TIGD7, SIX4, ANKRD2, ESYT1, SNURF, HDAC5, LANCL3, MATK, ATXN7L3B, PRPS1, ZNF658, GNRH2, MLST8, PARP2, RNF215, ARL2BP, RAB18, DAB2IP, PPM1E, LRRC10B, ZNG1C, MTFMT, SLC1A6, RTN4R, RRP7A, METTL1, SEPTIN5, PDHA1, ANKRD24, NIN, TUBGCP5, EIF3C, GRIP1, TEF, USP2, KLK7, GBA2, ATOH7, SSBP4, TOP6BL, SENP8, PCNT, OGDHL, SLX4, RIMBP2, TRIM72, BLOC1S3, BMERB1, ELOVL3, MAGIX, WARS1, CTU2, PATE2, STAU2, GABRA5, DNAL4, STXBP6, PRR15L, DNM1, FLT3, EIF4ENIF1, HAPSTR1, DOC2A, MINDY3, PLPPR3, STK24, HNRNPL, CBLN1, SGCZ, ZCCHC12, DACT3, SAMD12, ARHGEF7, NEFH, C1QTNF4, U2AF1, LRRC36, PDCD7, KREMEN1, GGN, KCNJ11, NDFIP2, ARK2N, MLLT1, SPAG4, MSL1, SRXN1, PITPNM2, RTTN, SCARF2, EFNB3, TTI1, TAFA5, CCNF, SAMD10, ACTR5, CPLX3, UBE2R2, CHTF8, UBE2D1, ESRP2, SLC25A15, CPNE6, GPR107, PGAP4, ZNF382, ZNF814, PPP1R1A, ZDHHC15, SPOCK2, GABRG3, GPN3, ZNF512B, ZBTB45, PHLPP2, SYT15B, RBM20, GCH1, RIC8A, SYT7, CYP1A1, GRK2, IQSEC3, B9D2, QTGAL, VSTM2B, PARVB, GNG13, MIP, CHUK, PHLDB3, P2RX6, GDPD5, CAMKK1, SETBP1, CALM3, DBNDD1, C12orf75, ZNF248, ARMH4, CADM1, GPI, PORCN, ZNF628, PRDM10, CPT1C, KCNA1, FAM174B, OR2C1, CBX4, SH3GL2, DYRK1B, TESC, RBP4, P4HA3, LRRC61, FBXL19, STS, COPB1, PSMD13, ST8SIA1, LIN7A, TBKBP1, CACNA1I, OBI1, ARMC7, BPNT2, SP6, TEX30, HS3ST3B1, THRSP, PACSIN2, MARK4, C19orf12, BBS4, STIP1, TBCEL, B3GALT5, KIRREL3, TOM1L2, SPRED3, APLP2, HEXIM2, MTMR4, KCNG1, SKA3, CBFA2T3, ALDOB, TTC39C, POLR2A, BCAS3, KRT8, NSDHL, RRP1B, ASIC1, ZNF223, ADARB1, PDE2A, GOLGA2, ZNF41, GART, VPS35, CES5A, ZNF180, AR, GLT1D1, CDYL2, NGB, ADAM12, GNB5, PTGR3, ZFTA, DNAJC5, INVS, DCAF11, MED9, ZNF554, DDN, NSMCE3, DPCD, PENK, LRRC28, KPNB1, RTL6, DHRS13, ZNF239, SPATA2, NTS
Column: elife-70779-fig8-data2.xlsx-Raw_enrichment_results-Unnamed_240
Caption: of the adjusted p-value of each term. See also Figure 8—source data 1 and **Figure 8—source data 2**  Enrichment results of the genes in the consensus module (colored ‘turquoise’)

Paper: PMC9005191 (part 27 of 167)
